Gene lists read by software from the paper's tables and supplementary files (Rummagene). Names were converted to human gene symbols, whatever the organism studied; row order is not kept.

Genes (389): TNPO1, PSMC1, RTRAF, RPS7, SNRPD1, HACD3, SCYL2, SNRPA1, VPS39, SNRPD3, RPS15A, RPL18, HSPD1, KPNA2, ERH, RPL9, PDCD6IP, IMMT, PSMC3, ATP5F1C, EIF4B, RPL10A, FLNA, SPTBN1, EEF1E1, PARK7, CAPZA1, GOT2, EIF4G1, MCM2, KARS1, ATP5F1A, HNRNPA3, TARDBP, PRDX1, ABCF1, PGAM1, SF3B1, U2AF2, RPN2, FKBP4, ATP5PO, SSB, PSMC6, RPS2, CANX, PHB1, ACTB, DHX30, AIMP1, PRMT5, VDAC3, PKM, CCT3, OTUB1, TRA2B, PAICS, SF3B3, IRS4, SLC3A2, DDX5, VDAC2, HADHA, MYL6, IPO8, RBM39, PPIA, PCBP2, MRPL49, DDX17, EEF2, NOP14, SRSF1, FEN1, CLCC1, PPP1CB, CSE1L, HSPA9, XRCC6, VCP, PSMD2, PRDX6, AIFM1, DCTN2, PRKDC, RPL15, HNRNPA2B1, EFTUD2, IGF2BP1, PDHB, GRWD1, STAT3, HNRNPK, SMC1A, PHGDH, CTPS1, CACYBP, RPLP1, GANAB, SNRNP200, YWHAZ, COPA, PSMD1, ARCN1, PSMD4, ILF2, RPS18, GAPDH, EIF4A1, STIP1, HUWE1, CDK1, PLS3, DHX9, EIF3G, YWHAB, PUF60, EEF1D, RPL7A, ALDOA, RPS11, ACIN1, VIM, RPL6, WDR77, TXN, TRAP1, SUPT16H, C1QBP, DHX15, HNRNPR, ACTR3, NUP93, NUP155, CAP1, RUVBL1, GDI2, YWHAE, HNRNPDL, PARP1, ENO1, RPS5, PPA1, EPRS1, RANGAP1, ABCE1, TPI1, DDX39A, RPL18A, HSP90AB1, TMOD3, EIF2AK3, RPN1, NAA15, NXF1, EIF3M, SPTAN1, GART, HNRNPU, ILF3, RPL30, MCM4, SLC25A11, MCM7, CCT2, RPS3A, DDX1, XRCC5, MAP4, LRPPRC, RARS1, SRSF7, SMARCC1, HNRNPH1, G3BP1, QPCTL, RPS8, VARS1, NPM1, BLOC1S2, PGRMC1, SMC4, NUCLEOLIN, PCBP1, CALR, H1-2, EEF1G, SLC25A3, PCNA, MAPRE1, SLC1A5, IPO4, RPL4, TOP2A, SLC25A5, SRRT, CCT8, RAB7A, CS, CCT4, RPLP2, MCM6, DPY19L1, TLN1, RPL10, PSMA4, SYNCRIP, MYH10, STK38, PFAS, BOLA2, PRMT1, EIF4A3, LDHB, SPIN1, TUBB4B, EIF3L, TRIM28, RSL1D1, PHB2, KCTD5, HSPA4, ATP1A1, SND1, HSP90AA1, HNRNPL, EIF3I, IQGAP1, PPP2R2A, HSPH1, EIF5A, AIMP2, GSTP1, ACTN1, RPL27A, RANBP1, CBX3, FASN, RPS4X, HNRNPUL1, HSPA8, KIF11, PPP2R1A, TPR, MTHFD1, RPS13, ACTR1A, NAP1L1, IARS1, HNRNPM, PRDX4, NOP2, MED23, IPO5, MYBBP1A, MTDH, AHCY, EIF4H, TRIM21, CLNS1A, TXNDC17, DOCK4, RPSA, DARS1, RAN, ACAT1, ANXA5, CAD, RPS6, GCN1, TCP1, PTBP1, IMPDH2, NASP, RPL7, DYNC1H1, ATP5F1B, UQCRC1, EIF3E, RPS3, UBA1, RACK1, MCM3, STK38L, PEBP1, PA2G4, TARS1, KPNA1, PRDX2, CLTC, CDC5L, CAND1, P4HB, SRPRB, GPI, STRAP, MDH2, HSD17B10, HSP90B1, SFPQ, PRKCSH, RPL13, NONO, RIOK1, ALDH18A1, HLA-C, SFXN1, ETF1, SRP72, CFL1, RPS12, EZR, ATP5MF, MYO5B, NACA, H3C15, STOML2, MYO1D, RPL12, RCN2, PPM1B, LDHA, AGL, HNRNPD, PGK1, DBN1, NUDT21, EIF3B, YWHAQ, RPL24, COPG1, PSMD3, TFRC, PRPF19, INTS4, PRPF8, DDX21, OAT, NPEPPS, EIF3A, HYOU1, HSPA5, CAPZB, SERBP1, SRRM2, PRDX3, RPL31, TAF4, EIF3F, HNRNPAB, TUFM, KPNB1, RPS16, MATR3, CCT5, RBM10, BLM, SSRP1, PFN1, RPS9, MCM5, LARS1, TKT, H4C1, XPO1, PDIA3, LMNB1, CCT6A, STT3A, HPRT1, KHSRP, SNRPD2, MYH9, PSPC1, TUBB, DIS3, ANXA2, FUBP1, YBX1, SHMT2, YARS1, RPL13A, CKB, PDIA6, THRAP3, CCT7, PFKFB3, ACTN4, TIMM50
Column: si_peds_07_07_2026_gzag024.docx-0-Replicate_1

Genes (298): YARS1, RPS9, PHGDH, ACAT1, EIF3B, MCM6, RPL15, NKRF, CAND1, PRKDC, TPI1, CCT3, EEF1G, SND1, LRPPRC, TRIM28, TKT, CLCC1, CCT6A, CBX3, PCNA, G3BP1, IARS1, ACTG1, NONO, RARS1, COPA, HACD3, DDX39B, FKBP4, STK38L, ARHGDIA, PRDX6, PAICS, AARS1, RPS24, HNRNPDL, DPY19L1, ENO1, CCT8, RUVBL1, PPM1B, PKM, DDX17, STRAP, MYBBP1A, BLOC1S2, ASNS, RPL23, RPL4, ALDH18A1, PRDX1, ACLY, HPRT1, ANP32A, RPL18A, SLC3A2, STK38, DDX21, CCT4, HNRNPU, KIF11, MCM7, ILF3, NUCLEOLIN, CALR, YWHAB, RPL24, ATIC, LDHB, PHB2, RPS6, HNRNPK, SFPQ, EIF4G1, PPIA, PPA1, HSD17B10, RPL10, CCT5, SRSF3, CTPS1, HNRNPM, RPS17, MDH2, VDAC2, RPL7, WDR77, DHX9, YBX1, RPS20, EIF4A3, HSP90AA1, MYL6, EFTUD2, TRAP1, TXN, RPL27, HNRNPA2B1, KPNA2, XPO1, RPN2, GOT2, ETF1, IPO5, GAPDH, ANXA5, EIF3I, RPS12, MYO5B, DIS3, PSAT1, CDK1, ALYREF, RPS3, GMPS, PTBP1, PITPNB, GANAB, TCP1, RPS21, CA2, PARP1, RBM39, RPL27A, YWHAG, RBM10, RPS16, EIF3L, RPS7, YWHAQ, CCT7, XRCC5, SLC25A5, TPR, ABCE1, SCYL2, VPS39, TARDBP, YWHAZ, RANBP1, PFKFB3, HSPA4, RPS15A, MCM3, RACK1, NACA, DARS1, HNRNPF, UBA1, GPI, RPL9, CAD, RPN1, DDX39A, ODR4, RPL6, CSE1L, HDLBP, RPS18, SSBP1, ATP5F1A, YWHAE, HSPA5, PHB1, RPS4X, RPL10A, PRPF8, RPL5, GCN1, TLN1, ATP5F1C, RPL11, HSP90B1, MCM2, HNRNPH1, HSPA9, H3-3A, FUS, RPSA, EIF5B, CAP1, AIMP2, CDC37, CFL1, GTF2I, EEF2, VIM, CCT2, NME1, VCP, EIF4A1, PDIA6, ANP32B, RTCB, SERBP1, RPS19, LARS1, MCTS1, RPL23A, PFAS, PSMA4, PRDX4, IRS4, FASN, GLO1, LDHA, RPL21, HSP90AB1, PEBP1, CLTC, LUC7L2, FLNA, SNRNP200, SRSF2, EIF3F, RPL19, TAGLN2, H1-2, KPNB1, HSPD1, RPL13, EIF4B, RPLP2, EIF3A, KHSRP, ILF2, AHCY, HNRNPA3, RPL17, GART, HNRNPC, XRCC6, MTHFD1, IGF2BP1, RPL22, DHX15, PLS3, EEF1E1, CAP2, SPTBN1, PTMA, RPL7A, RPS14, DDX1, PGAM1, HSPA8, PSMC2, NASP, PFN1, KHDRBS1, DDX5, PCBP2, ATP5F1B, HADHA, SSR4, MATR3, PRDX2, H4C1, GSTP1, MYH10, HNRNPD, SHMT2, LMNB1, RPS3A, SYNCRIP, RPL3, PGK1, MYH9, CAPZB, C1QBP, UBE2N, DCD, DYNC1H1, RPS2, NPM1, NAP1L1, RPL18, TUFM, RAN, CLNS1A, RPS25, ALDOA, RTRAF, EIF3E, HNRNPR, OAT, EPRS1, RPL12, SRSF1, TAF4, SNRNP70, RPS5, PA2G4, PRMT5, PDCD6IP, P4HB, RPS8
Column: si_peds_07_07_2026_gzag024.docx-0-Replicate_2

Genes (536): UFSP2, HADH, EDC4, NOP2, RPL23A, MAT2A, RTCB, FEN1, SRSF11, NAP1L1, TOP1, G3BP1, SSBP1, VIM, IPO5, TOMM70, ACAT2, RBBP4, AHCY, TLN1, RPL38, SFXN1, YARS1, RPS7, EIF3F, ACLY, SRSF6, RPS8, SNRPD3, ELAVL1, AK2, IQGAP1, EIF4G1, STAT3, XRCC5, MAP1B, IPO7, RIF1, CCT7, PPA1, OTUB1, TPI1, THRAP3, FH, U2AF1, C1QBP, SNRPA1, EIF3G, RPL13, ASNS, VCP, RPS6, SERBP1, RAN, AARS1, MYH10, YWHAZ, PRDX5, RUVBL2, CDC37, OAT, AIFM1, GEMIN5, FARSB, XPO1, SUPT16H, PPIA, TNPO1, NOP58, LARS1, DOCK4, SNRNP70, NAT10, SRM, RO60, HMGCS1, RPL28, HDLBP, HSPA4, STRAP, DNAJA1, SRSF1, CSTB, RPLP1, PSMC1, COMT, PSMD6, MCM2, AASDHPPT, ACO2, CTPS1, ARF4, TRA2B, DHX9, PRDX1, NAMPT, EIF3L, MT-CO2, VDAC2, HSP90AA1, FLNB, API5, ATP5F1B, TRA2A, EIF3I, HNRNPUL2, TOMM22, SUB1, RPL18A, EFTUD2, PRMT5, VDAC3, PARP1, BMS1, BRIX1, VAMP7, ALDH18A1, GNL3, ABCF2, CAD, NAA25, SCYL2, EEF1G, DHX15, CKAP5, RPL9, PGD, EEF2, IGF2BP1, RPS13, GSPT1, RNPS1, BLOC1S2, DDX17, PRDX4, DLAT, AIMP1, PRPF8, POLR2H, IARS1, SNRPD1, USO1, PRPF38B, RPL30, TTLL12, MACROH2A1, CLNS1A, SFPQ, PITPNA, SLC25A6, HEATR1, DIS3, CHD4, RPL8, CCT4, RPL29, SND1, PCBP2, EIF3M, GDI2, FUBP1, UCHL1, HSPH1, HNRNPF, DENR, MTHFD1L, RTRAF, CHORDC1, MCM7, DDX46, PDHA1, DDX52, ATXN10, IPO8, PPP2R2A, BOLA2, HPRT1, MATR3, PRDX3, MCM5, RPSA, H3C15, TOMM40, SMARCC1, GMPS, SMC4, DHX38, GAPDH, MSH6, MDH2, RSL1D1, GTPBP4, ABCF1, UBE2N, RPL4, MCM3, RCC1, RPS9, PGAM1, RPL22, CCT6A, DDX6, MYH9, HSD17B10, RPL10, RPL6, YBX1, RPL5, IPO9, ODR4, YWHAG, RPS12, RPS18, CAPZB, RPS24, NONO, ATP5F1C, NUDT21, NUP205, RPL10A, PSMD3, EIF3D, WDR77, VPS39, SNRNP200, HNRNPK, CACYBP, KPNA1, MTHFD1, NUP155, MED23, RPL34, SLC25A13, SERPINH1, CAND1, IMPDH2, RRS1, LUC7L3, HNRNPC, ADAR, NT5C2, HNRNPD, HNRNPA0, XRCC6, RPS19, YWHAQ, NAA15, HACD3, TMED10, CLTC, ATP5F1A, UBE2L3, NPEPPS, KPRP, DDX18, RBM14, CALR, TRIM28, SRRM2, KHSRP, PRDX6, RPS20, RPL27A, SHMT2, SNRPD2, SERPINB12, DDX39B, ACAT1, TRAP1, TKT, DDOST, PDHB, AMOT, PHB2, HNRNPM, HNRNPDL, RPL31, DEK, HNRNPR, RUVBL1, LTA4H, PSMC4, NUP93, CAP1, PGK1, MCTS1, HSP90B1, GSTP1, CLCC1, HNRNPU, TMPO, NXF1, PPP1CB, RPS16, RPL24, MCM4, RPS4X, CCT2, FHL1, COPB1, DHX30, P4HB, FLNA, HNRNPH1, DLD, CBS, TOP2A, EPRS1, EEF1D, HLA-C, CCT5, UQCRC2, PRDX2, TUBB2A, MAP4, CS, HSPA9, RAB2A, HNRNPA3, RPL14, RARS1, PIP5K1C, TOP2B, FABP5, TIPRL, RPS14, PSMD2, SSRP1, ARCN1, SRSF2, SRSF3, AIMP2, DYNC1H1, VDAC1, TFRC, USP15, HSPD1, GCN1, JUP, LDHA, SLC25A5, PA2G4, PDCD11, KPNA2, RPL11, NOP56, PAICS, EIF4A3, GANAB, PBRM1, RPN1, IRS4, DARS1, HNRNPA2B1, UBA1, CAP2, KIF11, RPS15A, DDX1, COPE, RPS17, NME1, SMC3, DDX39A, LMNB1, NASP, STK38, DDX5, PTBP1, BLM, RCC2, H4C1, PFKFB3, FASN, MYBBP1A, KIF5B, STK38L, ALYREF, FBL, CSE1L, CCT3, SLC1A5, PSMC2, TBC1D4, PFN1, RPS3, TUFM, EIF4A1, TUBA1C, RHOA, DSG1, FKBP4, PKM, ATP5PO, MAPRE1, NUP107, SYNCRIP, ENO1, KPNB1, CKB, RBM10, PITPNB, MIF, AHSA1, PLS3, DSP, PFKM, ETF1, EIF4B, ALDOA, TCP1, PDCD6IP, RPS2, GPI, CFL1, PHB1, RPS3A, ANXA5, IDH3A, ATP1A1, GART, HUWE1, MYL6, ANP32A, DSTN, WDR6, PSMA4, YWHAB, SF3B3, RPL7, SRSF7, INTS4, RPS21, TAF4, RPS11, RPL3, XPO5, DNM1L, RNH1, RBM39, PCBP1, PDIA6, PPM1B, RPL7A, RPL17, EIF3A, LDHB, RPS23, RPL15, UQCRC1, CBX3, PRKDC, CDK1, TARDBP, C1orf35, SLC25A3, ABCE1, LRPPRC, RPL23, DPY19L1, RACK1, RPS25, DUT, PHGDH, PDIA4, ETFA, SLC3A2, ILF3, SF3B1, PSMD12, RPLP2, HSPA8, YWHAE, NSF, FUS, HNRNPAB, SSB, PEBP1, COPG1, HSP90AB1, BCCIP, RANBP1, GTF2I, LBR, HADHA, RPL12, RPL18, ECPAS, ERLIN2, NACA, RPL27, IPO4, AZGP1, MRTO4, TPR, PSMD13, CCT8, RPN2, HSPA5, GLYR1, PCNA, EIF3E, COPA, CANX, PSMC3, HSD17B4, U2AF2, NPM1, STIP1, EIF3B, KHDRBS1, RANGAP1, SRRT, PPP2R1A, PIP, TAGLN2, STOML2, NUCLEOLIN, MCM6, MOB2, CALML5, JAK1, HNRNPL, TXN, DDX21, PYGL, SMARCA5, PDIA3, PSMC5, ATIC, ILF2, PFAS, NUCKS1, RPS5, TUBB4B, KLC1
Column: si_peds_07_07_2026_gzag024.docx-0-Replicate_3

Genes (237): RTRAF, PPM1B, IRS4, MYH9, HNRNPU, RPSA, MDH2, RPL13, PHGDH, EPRS1, NASP, PARP1, PRDX6, KIF11, YBX1, CCT5, LRPPRC, YWHAB, FASN, RPS5, GDI2, YARS1, RPL7A, RPS8, RPL7, TARDBP, HSD17B10, HSPA4, CAP1, CBX3, CCT6A, SFPQ, XRCC5, SERBP1, PFAS, DYNC1H1, EIF3B, RPL12, LMNB1, CLCC1, DIS3, SNRNP200, RBM10, PAICS, GSTP1, MYL6, PHB1, HSPA9, PRDX2, IPO5, KPNA2, ILF2, P4HB, PFN1, EEF1G, ATP5F1C, MATR3, DPY19L1, VIM, HADHA, RPL15, FLNA, ABCE1, PCNA, ILF3, HSP90AB1, TRAP1, RPL18A, VPS39, SCYL2, TPR, CFL1, HSP90B1, RPL9, PRDX4, HNRNPD, RPN2, XRCC6, MYBBP1A, DDX17, KHSRP, AIMP2, HNRNPA3, RPS3A, RPS15A, GPI, ATP5F1A, H1-2, RPS16, ENO1, VCP, RPL6, HNRNPR, VDAC2, PKM, EIF3F, EEF2, DDX21, PRPF8, DDX5, CALR, RPS18, CLNS1A, RPL4, C1QBP, HSPA8, TAF4, RACK1, PFKFB3, EIF4B, EIF4G1, PDIA6, CCT2, ATP5F1B, HNRNPA2B1, ATP1A1, CTPS1, ALDOA, DDX39A, RAN, PRDX1, PPP2R1A, G3BP1, HNRNPK, STK38, HSPA5, NACA, RPL18, PTBP1, KPNB1, RANBP1, CCT7, YWHAQ, YWHAZ, PRMT5, GART, SRSF1, SLC3A2, RPS4X, PCBP2, ANXA5, PA2G4, MCM3, TLN1, AHCY, SHMT2, PGK1, NAP1L1, NONO, PSMA4, EIF4A1, RBM39, DHX15, PGAM1, IARS1, ALDH18A1, RUVBL1, H4C1, CCT8, XPO1, EIF3L, PHB2, RPL27A, ACAT1, GAPDH, BLOC1S2, FKBP4, TUFM, CAND1, RPS6, NPM1, TXN, PLS3, IGF2BP1, PEBP1, HNRNPH1, MCM7, TPI1, STRAP, RPN1, NUCLEOLIN, RPS7, EIF3I, EIF4A3, RPL10, LDHA, TCP1, CCT4, RPL10A, EIF3A, TRIM28, EFTUD2, LARS1, RPL24, MTHFD1, YWHAE, SLC25A5, CLTC, RARS1, CAPZB, DARS1, PRKDC, DHX9, UBA1, MCM6, HPRT1, STK38L, HSP90AA1, LDHB, HNRNPM, GANAB, GCN1, RPS12, PDCD6IP, CDK1, RPLP2, COPA, RPS2, SYNCRIP, CCT3, HSPD1, DDX1, RPS3, CAD, ETF1, RPS9, CSE1L, HNRNPDL, MCM2, MYH10, EIF3E, SND1, PPA1, TKT, OAT, PPIA, HACD3
Column: si_peds_07_07_2026_gzag024.docx-1-WDR77

Paper: PMC13544855
